Paper: PMC12813456
Gene lists read by software from the paper's tables and supplementary files (Rummagene). Names were converted to human gene symbols, whatever the organism studied; row order is not kept.

Column: main.nxml-Table_1-Gene_symbol
Genes (8): ARPC1A, COPA, COPB2, EML4, PAFAH1B1, RACK1, SEC31A, WDR1

Column: mmc1.xlsx-Table_S3-Unnamed_2
Genes (25): ACE, ACTB, ALB, ANXA1, BTD, C3, CLU, ELSPBP1, ENO1, EZR, FN1, GC, GLG1, GOT1, HPX, HSPA5, LCP1, LTF, PDCD6IP, PEBP4, PLS3, PPIB, SERPINA1, SOD1, TPP1

Column: mmc1.xlsx-Table_S4-Unnamed_2
Genes (467): ABCB5, ACOX1, ACTC1, ACTR2, ACTR3, ADA, ADGRG6, ADM, ADPGK, ADRB1, AFP, AGT, AHCY, AKAP3, AKAP4, ALDH1A3, ALDH2, ALDH3A2, ALDH3B1, ALDOC, ALYREF, ANGPT2, ANGPT4, ANXA13, ANXA6, ANXA7, APMAP, APOA4, APOC1, APOD, APOE, ARF3, ARHGAP1, ARHGEF17, ARL8B, ARPC1A, ARPC1B, ARPC2, ARPC4, ARPC5, ARPC5L, ART1, ART5, ASS1, ATOX1, ATP1A1, ATP2A2, ATP5F1A, ATP5F1B, ATP5F1D, ATP5PO, B3GALT5, B4GALT1, B4GAT1, BCL2L15, BGN, BIN2, BLVRB, BZW1, C1GALT1C1, C1orf56, C8G, CABYR, CADM4, CALM2, CALU, CANX, CAPN1, CAPZA2, CAPZB, CAT, CBR3, CCT4, CCT6A, CDC37, CDSN, CEL, CGREF1, CHMP4B, CIMAP1A, CKAP4, CLSTN1, CLSTN3, CMTM2, CNTFR, COL3A1, COPA, COPB2, CORO1A, COTL1, COX5A, CPD, CPO, CPXM1, CRABP1, CRABP2, CRP, CS, CSNK1A1, CST11, CSTB, CTH, CTNNA1, CTSV, CTTN, CUTC, CYFIP1, CYP4F22, DARS1, DCTN3, DDAH2, DDB1, DDTL, DDX39B, DDX3X, DDX5, DECR1, DEFB119, DEFB129, DHX9, DKK3, DNAJC3, DNASE1L2, DNM2, DPYSL2, DYNC1H1, EEA1, EEF1A1, EEF1B2, EEF1G, EHD4, EIF2S2, EIF3A, EIF3F, EIF3I, EIF3L, EML4, ENPP5, EPCAM, EPHX2, EPRS1, EPS8L1, ERO1A, ERP44, ESPN, ESYT1, EVPL, F7, FABP5, FARSB, FCGRT, FIGNL1, FLNA, FLNB, FSTL4, FUBP1, FURIN, GABBR1, GAL3ST2, GALNT6, GDA, GGCT, GIPC1, GLRX, GML, GNAI2, GNB2, GNPDA1, GOLM2, GPC3, GRHPR, GSS, H1-0, H1-4, H1-5, HAL, HARS1, HFE, HGS, HINT1, HMOX1, HNRNPA2B1, HNRNPA3, HNRNPC, HNRNPD, HNRNPH1, HNRNPH3, HNRNPK, HNRNPM, HNRNPU, HSPA9, IDH2, IGF2R, IGFBP7, IL1RAP, IL4I1, IL6ST, ILF2, ILF3, IPO7, IQGAP1, IST1, ITM2B, IZUMO4, JCHAIN, JUP, KIF5B, KIT, KRT16, KRT17, KRT23, KRT35, KRT76, KRT79, KRT80, KRT84, LAMB1, LAMP1, LAMP2, LCN1, LCN15, LGALS3, LIPG, LIPI, LMNA, LMNB2, LRRC37B, LSM3, LY6E, LYZ, MACROH2A1, MAN1A1, MATN2, MDH2, MGAT1, MGAT2, MINDY3, MINPP1, MMP7, MST1, MUC15, MVD, MVP, MYDGF, MYG1, MYH1, MYH10, MYH14, MYH9, MYL1, MYL12A, MYO1E, NACA, NAGK, NAGPA, NANS, NAPA, NCCRP1, NIBAN2, NME1-NME2, NMRAL1, NPM1, NQO1, NUCLEOLIN, NUDC, NUDT5, NUTF2, ODF2, OGFOD3, OLFM4, OVCH2, PABPC4, PAFAH1B1, PASK, PCBP2, PCDH7, PCSK5, PCYT2, PDCD6, PDGFC, PDGFRL, PDHA1, PDHB, PDIA4, PEA15, PEDS1-UBE2V1, PENK, PFDN2, PFN2, PGD, PGLS, PGM3, PHB1, PHB2, PICALM, PIK3IP1, PKP1, PKP3, PLA2G7, PLA2R1, PLD3, PLEC, PLOD3, PLXNB2, PNLIPRP2, PODN, POF1B, POFUT2, POR, PPL, PPP1CA, PRDX4, PRKCSH, PRKDC, PSMA2, PSMA4, PSMA5, PSMA7, PSMB1, PSMB7, PSMC1, PSMC2, PSMC4, PSMC5, PSMD14, PSME1, PSME2, PTPA, PTPRG, PXYLP1, RAB10, RAB11B, RAB18, RAB25, RAB2A, RAB5A, RAB7A, RACK1, RARRES1, RELN, RGMB, RGN, RHOA, ROPN1L, RPL11, RPL12, RPL15, RPL18, RPL22, RPL3, RPL6, RPLP0, RPLP1, RPN1, RPS11, RPS12, RPS13, RPS14, RPS15A, RPS16, RPS17, RPS18, RPS2, RPS25, RPS26, RPS27, RPS27A, RPS3, RPS3A, RPS4X, RPS6, RPS8, RPS9, RPSA, RRBP1, RSPH9, RUVBL1, RUVBL2, S100A13, S100A16, S100A2, S100A4, S100A6, S100P, SAMHD1, SCPEP1, SEC31A, SEC61A1, SELENBP1, SEMA4B, SERPINA3, SERPINB12, SERPINB13, SERPINB6, SERPIND1, SF3B1, SF3B3, SFPQ, SFTPD, SFXN1, SH3BGRL3, SIL1, SIRT2, SLC25A3, SLC25A31, SLC27A6, SMPD3, SND1, SNED1, SNRPD3, SPACA1, SPACA3, SPACA9, SPAG9, SPATA18, SPESP1, SPINK1, SPINT4, SPMIP6, SPTBN2, SQOR, SRI, SRSF1, SSC5D, ST6GAL1, STAT3, SUMF1, SYNCRIP, TADA2B, TARS3, TECR, TFG, TKFC, TKTL1, TLN1, TMED10, TMEM109, TMEM33, TMSB10, TMSB4Y, TMX1, TPM3, TPM4, TPT1, TRIM29, TSNAX, TSTD1, TUBA1B, TUBB, TUBB6, TXN, TXNL1, UBE2K, UCHL3, UGP2, UQCRC1, VARS1, VDAC2, VIM, VMO1, VPS35, WARS1, WDR1, XRCC6, XXYLT1, YWHAG, ZPBP2
